Paper: PMC6420620 (part 1 of 2)
Source: Rummagene, which extracts columns of genes from supplementary tables. Genes are given as human symbols even where the study used another organism, and not in the table's order.

Column: 41598_2019_Article_39571.nxml--Receptome_CPC_vs_MSC
Caption: low abundance of integral membrane proteins. Label-free nLC MS/MS proteomics analysis of CPC yielded **1**  Main CPC membrane proteins differentially expressed in comparison with MSCAlt namesCD26DAL1CD54CD71CD222/M6P-Rγ-cateninCD318ARCC2CD262/TRAILR2GOKAnkyrin GPLODLAP1/DensinMT-MMP 1Neurexin-4TMEM49PapinPRCANEIEE21FBLP-1SPTA2CD49CZO2ZIP-14CD144SEMACLPNA3LERK2ABC2GP70TYRO1FADSD5IL-1R-AlphaKCa4.1PALS1CAMRQ1CAT1CD264/TRAILR4CD321/JAMA1LTrpC4MSTP041HER1ACVR2CD49BB7-H3MAC-IP
Genes (52): ABCA2 ACVR2A ADGRV1 ANK3 CAP2 CCDC127 CCDC47 CD276 CD59 CDCP1 CDH5 CNTNAP1 DPP4 EFNB1 EGFR EMB EPB41L3 EPHA2 EPHA4 F11R FADS1 FBLIM1 HSPG2 ICAM1 IGF2R IL1R1 ITGA2 ITGA3 JUP KCNT1 LRRC7 MMP14 NECAP1 P4HA2 PALS1 PDZD2 PLIN2 PLOD1 PPFIA3 SEMA4B SLC39A14 SLC7A1 SPTAN1 STIM1 TFRC TJP2 TNFRSF10B TNFRSF10D TRPM4 TTYH3 VLDLR VMP1

Column: 41598_2019_Article_39571.nxml--Unnamed_2
Genes (33): ABCA2 ACVR2A CCDC47 CD276 CD59 CDCP1 CDH5 DPP4 EFNB1 EGFR EMB EPB41L3 EPHA2 EPHA4 FADS1 FBLIM1 HSPG2 ICAM1 ITGA2 ITGA3 KCNT1 NECAP1 PALS1 PLOD1 PPFIA3 SEMA4B SPTAN1 STIM1 TFRC TJP2 TRPM4 VLDLR VMP1

Column: 41598_2019_39571_MOESM2_ESM.xlsx-Hoja1-ID
Caption: highly preferentially expressed in CPC by simultaneous comparison with HDF (Fig. 1c; Supplementary Table **S1**)  Table S1
Genes (988): ABCG1 ABHD4 ABHD5 ABI3BP ABL1 ABRACL ABTB3 ACADSB ACOT1 ACOT7 ACSF2 ACSS3 ADAM19 ADAM23 ADAMTS12 ADAMTS4 ADAMTS5 ADAMTS6 ADCY3 ADCY9 ADD3 ADGRL4 ADI1 ADORA2B ADPGK AGAP1 AGPAT2 AGRN AHCYL1 AHNAK AK5 AKAP12 AKAP17A ALCAM ALDH3A2 ALKBH6 ALPK3 ANKH ANKRD1 ANKRD28 ANKRD35 ANKZF1 ANTXR1 ANXA10 ANXA3 AP1G2 AP4B1 APBA2 APBB2 APLP1 APOL3 APPL2 APRT ARAP3 ARB2A ARHGAP21 ARHGAP25 ARHGAP35 ARHGAP5 ARHGDIB ARHGEF1 ARHGEF26 ARHGEF6 ARHGEF9 ARID5B ARL10 ARL6IP5 ARNT2 ARPC2 ARPIN ASB1 ASCC2 ASH1L ASPHD1 ASS1 ATL3 ATOSB ATOX1 ATP10A ATP2B1 ATP5MC1 ATP8B2 ATP9A AUTS2 AVPI1 AZI2 AZIN1 B3GNT5 B4GALNT1 B4GALT1 B4GALT6 BACE1 BAMBI BBLN BBX BCAM BCL2A1 BCLAF1 BLTP3B BMERB1 BMPR1A BTD C12orf57 C12orf75 C1QTNF1 C2CD5 C5 C5orf46 CACHD1 CACNA1C CACNG7 CACNG8 CALCOCO2 CALHM2 CAMK2D CAMK2G CAMK2N1 CAMK4 CAMKK2 CAMSAP2 CAPRIN2 CAPZA2 CAV1 CAVIN2 CBX7 CCDC117 CCDC68 CCL2 CCN2 CCNJL CCT3 CCT7 CD109 CD200 CD248 CD274 CD34 CD93 CDC14B CDC34 CDC37 CDCP1 CDH5 CDK17 CDK5RAP2 CDK7 CDKN2C CEMIP CEP104 CEP170 CEP68 CFAP54 CFAP97 CFH CFL1 CFL2 CFLAR CGB7 CGGBP1 CHFR CHMP2B CHPT1 CHSY3 CILK1 CITED2 CLDN14 CLMB CLMP CLU CMC2 CMTM7 CMYA5 CNKSR3 CNTN3 CNTNAP1 COG1 COL12A1 COL21A1 COL4A4 COL4A5 COL8A2 COLGALT1 COQ7 CORO2A COX4I1 COX5A CPQ CREBBP CREBL2 CSNK1E CTDSP2 CTDSPL CTSF CXCL1 CXCL3 CXCL6 CXCL8 CXCR4 CXXC5 CYBA CYC1 CYLD CYRIB CYTH3 DAAM1 DAAM2 DBN1 DBNDD1 DCAF11 DCN DDAH1 DDR2 DEK DGUOK DIP2C DIRAS1 DIXDC1 DLG5 DMD DMXL1 DNAJC22 DNER DNM1 DNMBP DOCK2 DOCK6 DPP9 DPY19L4 DRP2 DSEL DUSP6 DYRK1A DYRK2 EBF1 EBNA1BP2 ECSCR EDIL3 EDN1 EEF1D EFNB1 EFS EGFL7 EHBP1 EHD3 EIF3I ELOB EML1 EML2 ENC1 ENG EPB41 EPB41L3 EPHA4 EPS8 ERBIN ERFE ESYT2 ETFRF1 ETS2 ETV4 EVA1C EXOC2 EXOC4 F11R F2RL1 FABP5 FAM131A FAM13B FAM20B FAM222B FAM50A FAM8A1 FBLIM1 FBLN1 FBXL17 FBXL7 FBXW11 FGD6 FGF11 FGF7 FHL1 FHL2 FIG4 FJX1 FKBP1B FKBP4 FKBP5 FLI1 FLRT3 FMN1 FMN2 FMNL2 FOXC2 FOXJ2 FOXP4 FRMD4A FRMPD4 FSD1 FSTL3 FUBP1 FURIN FYCO1 FZD1 FZD4 FZD7 FZD8 GAB3 GALNT1 GATA3 GATA4 GCNT4 GFOD1 GFPT2 GFUS GGT1 GMIP GNB4 GNG11 GPC4 GPR4 GPX3 GRAMD1A GREM2 GRHPR GRIN2D GSAP GSE1 GSK3B GSTP1 GUK1 HACD1 HAPLN1 HARS1 HDAC5 HDGFL2 HECA HECTD1 HHEX HHIP HIF3A HIP1 HIPK1 HK2 HOMER2 HOXA10 HOXA3 HOXA5 HOXA7 HOXA9 HOXC10 HOXC4 HOXD8 HS6ST1 HSD3B7 HSPA12A HSPB1 HSPB2 HSPB7 HTRA1 HYAL2 HYCC1 HYI ICAM1 ICE2 IFT27 IFT70A IGF2BP3 IGFBP5 IL18BP IL1A IL1B IL32 IL4R IMPDH1 INO80 IQSEC1 IRAG1 IRX5 ISG15 ISOC1 ITGA7 ITGA8 ITM2C ITPRIPL2 JAG1 JAM2 JMY JPT2 JUP KANK2 KARS1 KAT2B KAT7 KAZN KBTBD4 KCNAB1 KCNC4 KCNG1 KCNK1 KCNK2 KCNMA1 KCNMB4 KCNQ5 KCTD16 KCTD3 KDM3B KDR KIAA0232 KIAA0586 KIAA1217 KIAA1549 KIF16B KIF3B KIFC3 KLF4 KLF5 KRT8 KSR1 LAMA5 LAMB1 LARGE1 LATS1 LAYN LBH LEPR LHPP LIN7A LIPG LMBR1L LMBRD1 LMCD1 LMNA LMOD1 LOXL3 LPAR1 LPIN2 LRCH3 LRIG1 LRMDA LRRC17 LRRC28 LRRC38 LRRK2 LSM7 LTAP1 LUM LYPD1 LYST LZTFL1 MADD MAF MAGI1 MAGI2 MAP1A MAP1S MAP3K11 MAP3K2 MAP4K2 MAPK12 MAPK13 MAPKAPK3 MAPRE3 MARCHF3 MARCHF8 MARCKSL1 MASP1 MB21D2 MBNL1 MCC MDFI MDFIC MDGA1 MDK MECOM MED1 MED13 MED13L MEI1 METRN MGST2 MID1 MIF MITF MKX MLC1 MLKL MLLT1 MLLT11 MME MMGT1 MOGS MON1B MPP1 MPP3 MRGPRF MRPL17 MRPL52 MSANTD2 MT2A MTCL2 MTSS2 MTURN MTX2 MYADM MYBL1 MYCBP2 MYCT1 MYLK MYO1D MYO9A MYOF MYORG MYRF MZT2B NAA10 NAALADL2 NADSYN1 NAT9 NBR1 NCK2 NCOA2 NCOR1 NDUFA10 NDUFB8 NDUFC1 NDUFS6 NECTIN2 NEDD8 NEGR1 NEURL1B NF2 NFASC NFATC3 NFE2L3 NFIB NFIX NFKB2 NHERF2 NIPAL2 NLGN1 NLGN4Y NME1-NME2 NNT NOL4L NOP56 NOVA2 NPAS2 NPM3 NR1D2 NR3C1 NRCAM NRG1 NRGN NRN1 NRXN2 NSMAF NT5C NT5DC2 NTF3 NTN4 NUB1 NUCKS1 NUDC NXN OCIAD2 ODF2 OLFML2A OLFML2B OLFML3 ORMDL2 OSBPL1A OSCAR OTUB1 OXA1L OXR1 P2RX4 P4HA3 PANX2 PAPPA PAQR5 PCDH18 PCDHGA10 PCDHGB7 PCDHGC3 PCGF5 PCM1 PCNT PCOLCE2 PCSK9 PCYOX1L PDCD4 PDCD5 PDE10A PDE1C PDGFRB PDIA4 PDIA5 PDK2 PDLIM2 PDLIM3 PDLIM5 PDPN PDS5A PDZD11 PDZRN3 PEAR1 PER3 PFDN2 PFKP PFN1 PGAP4 PGGHG PHIP PHTF2 PIEZO1 PIK3CA PIK3CD PITX2 PJA2 PKIA PKN1 PLCB4 PLCD3 PLCG1 PLEK2 PLEKHA5 PLEKHG3 PLEKHG4 PLEKHG5 PLOD1 PLPP3 PLPPR4 PMP22 PODNL1 POLD4 POLR2H POLR2M POMZP3 POU2F2 PPARA PPIP5K2 PPM1A PPP1R12C PPP1R13B PPP1R13L PPP3CB PRDX5 PREP PRKCA PRKCD PRKD2 PRMT1 PRNP PROCR PRR16 PRR5 PRRX2 PRSS12 PRSS3 PSD3 PSD4 PSIP1 PSMA7 PSMB1 PSMB4 PSMC5 PSMD14 PSMD2 PSMD4 PTGFRN PTGIR PTGR1 PTPN13 PTPN14 PTPRB PTPRD PTPRF PTPRG PTPRK PTPRN2 PTX3 RAB23 RAB5B RABEP1 RABGAP1 RAC2 RAD1 RAD21 RAD23B RAF1 RALA RANBP1 RANBP9 RAPGEF1 RARB RARG RASSF1 RASSF4 RBL2 RBPJ RC3H2 RELB RELT RFXANK RGMB RGS19 RHBDF2 RHOBTB3 RHOJ RHOQ RIPOR2 RNF150 RNF182 RNF185 RNF207 ROBO3 ROCK1 RPL13 RPL18A RPL22L1 RPL28 RPL35 RPL36 RPL37A RPL38 RPL8 RPLP1 RPLP2 RPP25 RPS15 RPS19 RPS2 RPS21 RPS29 RTL6 RTL8C RTRAF RUNX1T1 RXRA SACK1G SAMD4A SAMD4B SAP30 SARDH SART1 SAT1 SAYSD1 SCAF11 SCD SCG5 SCML1 SCN8A SEC14L2 SEC61B SEMA4B SEMA5A SERINC3 SERPINB9 SEZ6L2 SGCD SGIP1 SGSM3 SH2D2A SH3BP1 SH3RF1 SHC3 SHPRH SHROOM1 SHTN1 SIDT2 SIM2 SIN3B SINHCAF SIPA1 SKAP2 SLC19A1 SLC25A27 SLC35F2 SLC36A4 SLC39A8 SLC45A3 SLC50A1 SLC7A7 SLIRP SLIT3 SMARCA2 SMARCA4 SMARCE1 SMIM14 SMOX SMS SMURF1 SMYD2 SNAPC4 SNCG SNED1 SNRPA1 SNTB1 SNX13 SNX24 SNX29 SNX30 SOAT1 SOCS6 SORT1 SOS1 SOX17 SPA17 SPATS2 SPEF2 SPG11 SPIN1 SPOCD1 SPON2 SRPX SSBP2 SSPN ST3GAL6 STAB1 STAG1 STAT5A STEAP2 STING1 STIP1 STK25 STMN3 STS STX17 STXBP2 STXBP5 SULT1A1 SVIP SWI5 SYDE2 SYNC SYNE1 SYNE3 SYNM SYNPO SYT11 SYTL4 TAGLN3 TBC1D14 TBC1D2 TBX18 TBX3 TBX5 TCAF1 TCEA3 TCEAL1 TEAD1 TEF TENT5A TES TFPI2 TFPT TGFB2 TGFBR2 THRA TIAM2 TIE1 TINAGL1 TK2 TLCD4 TLN2 TM6SF1 TMBIM1 TMCC3 TMCO4 TMEM106B TMEM119 TMEM131L TMEM132A TMEM156 TMEM171 TMEM43 TMEM44 TMEM47 TMSB10 TMTC1 TMX4 TNC TNFRSF10B TNFRSF10D TNFRSF11B TNFRSF25 TNFSF4 TNIK TNIP1 TNIP2 TNKS2 TNNT1 TNRC18 TOGARAM1 TOM1 TOR1AIP1 TOR4A TOX TOX2 TPP1 TRABD TRABD2A TRAPPC5 TRIM25 TRIP11 TRPM7 TSC22D1 TSHZ1 TSPAN11 TSPAN13 TSPAN14 TSPOAP1 TTC28 TTYH2 TTYH3 TUB TUBA1A TUBB6 TULP3 TWF2 TWIST2 TXNDC17 TYK2 TYMP TYW3 UBE2E1 UBE2O UBL3 UBL5 UBR7 UBTD2 UCHL1 ULBP1 ULK2 UQCR10 USB1 USP10 USP35 USP47 UXS1 VANGL2 VASN VAV2 VEZF1 VGLL3 VPS13B VSTM4 WASL WDR48 WDTC1 WIPF2 WNK1 WNK4 WNT5B WSB1 WT1 XRN1 YAP1 YES1 ZBTB4 ZBTB41 ZBTB46 ZCCHC24 ZEB1 ZEB2 ZFP36L1 ZFP36L2 ZFPM2 ZFR ZFYVE9 ZHX3 ZKSCAN1 ZMIZ1 ZNF106 ZNF148 ZNF175 ZNF219 ZNF274 ZNF415 ZNF467 ZNF503 ZNF664 ZNG1A ZNG1E ZNG1F ZNHIT1 ZSCAN31 ZYG11B

Column: 41598_2019_39571_MOESM2_ESM.xlsx-Hoja1-Symbol
Caption: highly preferentially expressed in CPC by simultaneous comparison with HDF (Fig. 1c; Supplementary Table **S1**)  Table S1
Genes (995): ABCG1 ABHD4 ABHD5 ABI3BP ABL1 ABRACL ABTB3 ACADSB ACOT1 ACOT7 ACSF2 ACSS3 ADAM19 ADAM23 ADAMTS12 ADAMTS4 ADAMTS5 ADAMTS6 ADCY3 ADCY9 ADD3 ADGRL4 ADI1 ADORA2B ADPGK AGAP1 AGPAT2 AGRN AHCYL1 AHNAK AK5 AKAP12 AKAP17A ALCAM ALDH3A2 ALKBH6 ALPK3 ANKH ANKRD1 ANKRD28 ANKRD35 ANKZF1 ANTXR1 ANXA10 ANXA3 AP1G2 AP4B1 APBA2 APBB2 APLP1 APOL3 APPL2 APRT ARAP3 ARB2A ARHGAP21 ARHGAP23 ARHGAP25 ARHGAP35 ARHGAP5 ARHGDIB ARHGEF1 ARHGEF26 ARHGEF6 ARHGEF9 ARID5B ARL10 ARL6IP5 ARNT2 ARPC2 ASB1 ASCC2 ASH1L ASPHD1 ASS1 ATL3 ATOSB ATOX1 ATP10A ATP2B1 ATP5MC1 ATP8B2 ATP9A AUTS2 AVPI1 AZI2 AZIN1 B3GNT5 B4GALNT1 B4GALT1 B4GALT6 BACE1 BAHCC1 BAMBI BBLN BBX BCAM BCL2A1 BCLAF1 BLTP3B BMERB1 BMPR1A BTD C12orf57 C12orf75 C1QTNF1 C2CD5 C5 C5orf46 CACHD1 CACNA1C CACNG7 CACNG8 CALCOCO2 CALHM2 CAMK2D CAMK2G CAMK2N1 CAMK4 CAMKK2 CAMSAP2 CAPRIN2 CAPZA2 CAV1 CAVIN2 CBX7 CCDC117 CCDC68 CCL2 CCN2 CCNJL CCT3 CCT7 CD109 CD200 CD248 CD274 CD34 CD93 CDC14B CDC34 CDC37 CDCP1 CDH5 CDK17 CDK5RAP2 CDK7 CDKN2C CEMIP CEP104 CEP170 CEP68 CFAP54 CFAP97 CFH CFL1 CFL2 CFLAR CGB7 CGGBP1 CHFR CHMP2B CHPT1 CHSY3 CILK1 CITED2 CLDN14 CLMB CLMP CLU CMC2 CMTM7 CMYA5 CNKSR3 CNTN3 CNTNAP1 COG1 COL12A1 COL21A1 COL4A4 COL4A5 COL8A2 COLGALT1 COQ7 CORO2A COX4I1 COX5A CPQ CREBBP CREBL2 CSNK1E CTDSP2 CTDSPL CTSF CXCL1 CXCL3 CXCL6 CXCL8 CXCR4 CXXC5 CYBA CYC1 CYLD CYRIB CYTH3 DAAM1 DAAM2 DBN1 DBNDD1 DCAF11 DCN DDAH1 DDR2 DEK DGUOK DIP2C DIRAS1 DIXDC1 DLG5 DMD DMXL1 DNAJC22 DNER DNM1 DNMBP DOCK2 DOCK6 DPP9 DPY19L4 DRP2 DSEL DUSP14 DUSP6 DYRK1A DYRK2 EBF1 EBNA1BP2 ECSCR EDIL3 EDN1 EEF1D EFNB1 EFS EGFL7 EHBP1 EHD3 EIF3I ELOB EML1 EML2 ENC1 ENG EPB41 EPB41L3 EPHA4 EPS8 ERBIN ERFE ESYT2 ETFRF1 ETS2 ETV4 EVA1C EXOC2 EXOC4 F11R F2RL1 FABP5 FAM131A FAM13B FAM20B FAM222B FAM50A FAM8A1 FBLIM1 FBLN1 FBXL17 FBXL7 FBXW11 FGD6 FGF11 FGF7 FHL1 FHL2 FIG4 FJX1 FKBP1B FKBP4 FKBP5 FLI1 FLRT3 FMN1 FMN2 FMNL2 FOXC2 FOXJ2 FOXP4 FRMD4A FRMPD4 FSD1 FSTL3 FUBP1 FURIN FYCO1 FZD1 FZD4 FZD7 FZD8 GAB3 GALNT1 GATA3 GATA4 GCNT4 GFOD1 GFPT2 GFUS GGT1 GMIP GNB4 GNG11 GPC4 GPR4 GPX3 GRAMD1A GREM2 GRHPR GRIN2D GSAP GSE1 GSK3B GSTP1 GUK1 HACD1 HAPLN1 HARS1 HDAC5 HDGFL2 HECA HECTD1 HHEX HHIP HIF3A HIP1 HIPK1 HK2 HOMER2 HOXA10 HOXA3 HOXA5 HOXA7 HOXA9 HOXC10 HOXC4 HOXD8 HS6ST1 HSD3B7 HSPA12A HSPB1 HSPB2 HSPB7 HTRA1 HYAL2 HYCC1 HYI ICAM1 ICE2 IFT27 IFT70A IGF2BP3 IGFBP5 IKBKE IL18BP IL1A IL1B IL32 IL4R IMPDH1 INO80 IQSEC1 IRAG1 IRX5 ISG15 ISOC1 ITGA7 ITGA8 ITM2C ITPRIPL2 JAG1 JAM2 JMY JUP KANK2 KARS1 KAT2B KAT7 KAZN KBTBD4 KCNAB1 KCNC4 KCNG1 KCNK1 KCNK2 KCNMA1 KCNMB4 KCNQ5 KCTD16 KCTD3 KDM3B KDR KIAA0232 KIAA0586 KIAA1217 KIAA1549 KIF16B KIF3B KIFC3 KLF4 KLF5 KRT8 KSR1 LAMA5 LAMB1 LARGE1 LATS1 LAYN LBH LEPR LHPP LIN7A LIPG LMBR1L LMBRD1 LMCD1 LMNA LMOD1 LOXL3 LPAR1 LPIN2 LRCH3 LRIG1 LRMDA LRRC17 LRRC28 LRRC38 LRRK2 LSM7 LTAP1 LUM LYPD1 LYST LZTFL1 MACF1 MADD MAF MAGI1 MAGI2 MAP1A MAP1S MAP3K11 MAP3K2 MAP4K2 MAPK12 MAPK13 MAPKAPK3 MAPRE3 MARCHF3 MARCHF8 MARCKSL1 MASP1 MB21D2 MBNL1 MCC MDFI MDFIC MDGA1 MDK MECOM MED1 MED13 MED13L MEI1 METRN MGST2 MID1 MIF MITF MKX MLC1 MLKL MLLT1 MLLT11 MME MMGT1 MOGS MON1B MPP1 MPP3 MRGPRF MRPL17 MRPL52 MSANTD2 MT-ND1 MT2A MTCL2 MTSS2 MTURN MTX2 MYADM MYBL1 MYCBP2 MYCT1 MYLK MYO19 MYO1D MYO9A MYOF MYORG MYRF MZT2B NAA10 NAALADL2 NADSYN1 NAT9 NBR1 NCK2 NCOA2 NCOR1 NDUFA10 NDUFB8 NDUFC1 NDUFS6 NECTIN2 NEDD8 NEGR1 NEURL1B NF2 NFASC NFATC3 NFE2L3 NFIB NFIX NFKB2 NHERF2 NIPAL2 NLGN1 NLGN4Y NME2 NNT NOL4L NOP56 NOVA2 NPAS2 NPM3 NR1D2 NR3C1 NRCAM NRG1 NRGN NRN1 NRXN2 NSMAF NT5C NT5DC2 NTF3 NTN4 NUB1 NUCKS1 NUDC NXN OCIAD2 ODF2 OLFML2A OLFML2B OLFML3 ORMDL2 OSBPL1A OSCAR OTUB1 OXA1L OXR1 P2RX4 P4HA3 PANX2 PAPPA PAQR5 PCDH18 PCDHGA10 PCDHGB7 PCDHGC3 PCGF5 PCM1 PCNT PCOLCE2 PCSK9 PCYOX1L PDCD4 PDCD5 PDE10A PDE1C PDGFRB PDIA4 PDIA5 PDK2 PDLIM2 PDLIM3 PDLIM5 PDPN PDS5A PDZD11 PDZRN3 PEAR1 PER3 PFDN2 PFKP PFN1 PGAP4 PGGHG PHIP PHTF2 PIEZO1 PIK3CA PIK3CD PITX2 PJA2 PKIA PKN1 PLCB4 PLCD3 PLCG1 PLEK2 PLEKHA5 PLEKHG3 PLEKHG4 PLEKHG5 PLOD1 PLPP3 PLPPR4 PMP22 PODNL1 POLD4 POLR2H POLR2M POMZP3 POU2F2 PPARA PPIP5K2 PPM1A PPP1R12C PPP1R13B PPP1R13L PPP3CB PRAG1 PRDX5 PREP PRKCA PRKCD PRKD2 PRMT1 PRNP PROCR PRR16 PRR5 PRRX2 PRSS12 PRSS3 PSD3 PSD4 PSIP1 PSMA7 PSMB1 PSMB3 PSMB4 PSMC5 PSMD14 PSMD2 PSMD4 PTGFRN PTGIR PTGR1 PTPN13 PTPN14 PTPRB PTPRD PTPRF PTPRG PTPRK PTPRN2 PTX3 RAB23 RAB5B RABEP1 RABGAP1 RAC2 RAD1 RAD21 RAD23B RAF1 RALA RANBP1 RANBP9 RAPGEF1 RARB RARG RASSF1 RASSF4 RBL2 RBPJ RC3H2 RELB RELT RFXANK RGMB RGS19 RHBDF2 RHOBTB3 RHOJ RHOQ RIPOR2 RNF115 RNF150 RNF182 RNF185 RNF207 ROBO3 ROCK1 RPL13 RPL18A RPL22L1 RPL28 RPL35 RPL36 RPL37A RPL38 RPL8 RPLP1 RPLP2 RPP25 RPS15 RPS19 RPS2 RPS21 RPS29 RTL6 RTL8C RTRAF RUNX1T1 RXRA SACK1G SAMD4A SAMD4B SAP30 SARDH SART1 SAT1 SAYSD1 SCAF11 SCD SCG5 SCML1 SCN8A SEC14L2 SEC61B SEMA4B SEMA5A SERINC3 SERPINB9 SEZ6L2 SGCD SGIP1 SGSM3 SH2D2A SH3BP1 SH3RF1 SHC3 SHPRH SHROOM1 SHTN1 SIDT2 SIM2 SIN3B SINHCAF SIPA1 SKAP2 SLC19A1 SLC25A27 SLC35F2 SLC36A4 SLC39A8 SLC45A3 SLC50A1 SLC7A7 SLIRP SLIT3 SMARCA2 SMARCA4 SMARCE1 SMIM14 SMOX SMS SMURF1 SMYD2 SNAPC4 SNCG SNED1 SNRPA1 SNTB1 SNX13 SNX24 SNX29 SNX30 SOAT1 SOCS6 SORT1 SOS1 SOX17 SPA17 SPATS2 SPEF2 SPG11 SPIN1 SPOCD1 SPON2 SRPX SSBP2 SSPN ST3GAL6 STAB1 STAG1 STAT5A STEAP2 STING1 STIP1 STK25 STMN3 STS STX17 STXBP2 STXBP5 SULT1A1 SVIP SWI5 SYDE2 SYNC SYNE1 SYNE3 SYNM SYNPO SYT11 SYTL4 TAGLN3 TBC1D14 TBC1D2 TBX18 TBX3 TBX5 TCAF1 TCEA3 TCEAL1 TEAD1 TEF TENT5A TES TFPI2 TFPT TGFB2 TGFBR2 THRA TIAM2 TIE1 TINAGL1 TK2 TLCD4 TLN2 TM6SF1 TMBIM1 TMCC3 TMCO4 TMEM106B TMEM119 TMEM131L TMEM132A TMEM156 TMEM171 TMEM43 TMEM44 TMEM47 TMTC1 TMX4 TNC TNFRSF10B TNFRSF10D TNFRSF11B TNFRSF25 TNFSF4 TNIK TNIP1 TNIP2 TNKS2 TNNT1 TNRC18 TOGARAM1 TOM1 TOR1AIP1 TOR4A TOX TOX2 TPP1 TRABD TRABD2A TRAPPC5 TRIM25 TRIP11 TRPM7 TSC22D1 TSHZ1 TSPAN11 TSPAN13 TSPAN14 TSPOAP1 TTC28 TTYH2 TTYH3 TUB TUBA1A TUBB6 TULP3 TWF2 TWIST2 TXNDC17 TYK2 TYMP TYW3 UBE2E1 UBE2O UBL3 UBL5 UBR7 UBTD2 UCHL1 ULBP1 ULK2 UQCR10 USB1 USP10 USP35 USP47 UXS1 VANGL2 VASN VAV2 VEZF1 VGLL3 VPS13B VSTM4 WASL WDR48 WDTC1 WIPF2 WNK1 WNK4 WNT5B WSB1 WT1 XRN1 YAP1 YES1 ZBTB4 ZBTB41 ZBTB46 ZCCHC24 ZEB1 ZEB2 ZFP36L1 ZFP36L2 ZFPM2 ZFR ZFYVE9 ZHX3 ZKSCAN1 ZMIZ1 ZNF106 ZNF148 ZNF175 ZNF219 ZNF274 ZNF415 ZNF467 ZNF503 ZNF664 ZNG1A ZNG1E ZNG1F ZNHIT1 ZSCAN31 ZYG11B

Column: 41598_2019_39571_MOESM4_ESM.xlsx-table_S2-Unnamed_8
Caption: protein composition, we used ITRAQ (isobaric tags for relative quantitation) (Fig. 2c; Supplementary Fig. **S3**)  Table S3
Genes (2325): A1CF A2ML1 AACS AAK1 AAMDC AAMP AASDH AASS ABCA1 ABCA3 ABCA4 ABCB6 ABCB7 ABCD1 ABCD2 ABCD3 ABCE1 ABCF1 ABCF2 ABCF3 ABI1 ABR ACAA1 ACACA ACACB ACAD9 ACADM ACAP2 ACAT1 ACBD3 ACBD6 ACLY ACOT1 ACOT7 ACOT8 ACOT9 ACOX1 ACOX3 ACSF2 ACSF3 ACSL1 ACSL3 ACSL4 ACSS3 ACTA1 ACTB ACTN1 ACTN2 ACTN4 ACY1 ADA ADAM9 ADAR ADARB1 ADCY4 ADCY7 ADCY8 ADD1 ADGB ADGRV1 ADH5 ADIRF ADK ADPGK ADRM1 AFAP1 AFF2 AFP AGFG1 AGK AGL AGPS AGTRAP AHCTF1 AHCY AHDC1 AHSA1 AHSG AIDA AIFM1 AIMP1 AIMP2 AIP AJAP1 AKAP4 AKAP9 AKT1 AKT2 ALCAM ALDH18A1 ALDH2 ALDOA ALDOB ALDOC ALG1 ALG11 ALG2 ALG5 ALPK2 ALS2 ALYREF AMOT AMPD2 AMPD3 AMZ2 ANAPC5 ANK3 ANKH ANO10 ANO6 ANXA1 ANXA11 ANXA2 ANXA3 ANXA4 ANXA5 ANXA6 ANXA7 AP1B1 AP1G1 AP1M1 AP1S1 AP2A1 AP2A2 AP2B1 AP2M1 AP2S1 AP3B1 AP3D1 AP3M1 AP3M2 AP3S1 AP4B1 APBB1 APC APEH APEX1 API5 APLP2 APMAP APOA1 APOB APOBEC3H APOH APOL2 APOO APOOL ARAF ARCN1 ARF1 ARF4 ARF5 ARF6 ARFGEF1 ARFGEF2 ARIH2 ARL1 ARL2 ARL3 ARL6IP5 ARL8A ARL8B ARMC8 ARMC9 ARPC2 ARPC3 ARPC4 ARPC5 ARRB1 ARSA ARSB ASAH1 ASAP1 ASAP2 ASCC2 ASCC3 ASH1L ASH2L ASNS ASPG ASPH ASPM ASTN2 ASXL3 ATAD1 ATAD2 ATG3 ATG5 ATG7 ATL3 ATM ATOX1 ATP5ME ATP5MG ATP5MK ATP5PD ATP5PF ATP5PO ATP6AP2 ATP6V0A1 ATP6V0C ATP6V1D ATP9A ATR ATRIP ATRX ATXN10 ATXN2 AUP1 AVEN B3GALT4 BAAT BABAM2 BAG2 BAG3 BAG5 BAG6 BANF1 BASP1 BAX BAZ2B BCAP29 BCAP31 BCAR1 BCAS1 BCAS2 BCAT1 BCAT2 BCCIP BCL10 BCOR BCR BDH2 BDP1 BET1 BET1L BEX3 BICD1 BICD2 BID BIN1 BIRC6 BLM BLMH BLVRB BMS1 BNC2 BNIP1 BOLA2 BOP1 BORA BPNT1 BPNT2 BPTF BRAF BRCA1 BRD4 BRK1 BROX BRPF3 BSCL2 BSN BST1 BTAF1 BTF3 BTK BUB3 BZW1 BZW2 C12orf57 C1QBP C6orf58 CAB39 CALD1 CALR CALU CAND1 CAP1 CAP2 CAPG CAPS2 CAPZB CARM1 CASP3 CASP4 CAV1 CAV2 CAVIN1 CAVIN2 CBLB CBR1 CBR3 CBS CBX1 CBX3 CBX5 CCAR1 CCDC6 CCDC8 CCDC88A CCDC9 CCN1 CCN2 CCN6 CCND1 CCNY CCPG1 CCS CCT6A CD109 CD151 CD248 CD276 CD2AP CD44 CD47 CD59 CD63 CD81 CD9 CD99 CDC16 CDC23 CDC37 CDC42 CDC42BPA CDC42BPB CDC42EP1 CDC42EP3 CDC5L CDC73 CDCP1 CDIPT CDK16 CDK4 CDK6 CDKL5 CDR2 CDS2 CDV3 CEBPZ CELF1 CEMIP2 CENPE CENPF CENPU CEP89 CEP95 CERS2 CERS5 CETN2 CFAP46 CFAP57 CFDP1 CHD1 CHD3 CHD4 CHD8 CHERP CHID1 CHMP3 CHMP5 CHMP6 CHP1 CHPF2 CHTOP CHUK CIAO2B CIRBP CISD1 CISD2 CISD3 CKAP4 CKAP5 CLCA2 CLCC1 CLCN5 CLCN7 CLIC1 CLIC3 CLIC4 CLIC5 CLINT1 CLIP1 CLIP2 CLIP3 CLMP CLN5 CLPP CLPX CLSPN CLU CLVS1 CLYBL CMBL CMC1 CMC2 CMIP CMYA5 CNBP CNDP2 CNN1 CNN2 CNN3 CNNM1 CNNM4 CNOT1 CNOT3 CNOT9 CNPY2 CNPY3 CNPY4 CNTN2 CNTRL COASY COG1 COG2 COG3 COG4 COG5 COG6 COG7 COG8 COL4A5 COMT COPA COPB1 COPB2 COPE COPG1 COPG2 COPS4 COPS5 COPS6 COPS7A COPS7B COPS8 COPZ1 COPZ2 COQ9 COTL1 COX20 COX5A COX5B COX6C COXFA4L3 CPLX3 CPNE1 CPNE3 CPSF1 CPSF3 CPSF4 CPSF6 CPSF7 CPT1A CPT1C CPT2 CRIM1 CRIP1 CRIP2 CRK CRKL CROCC CRTAP CRYAB CRYL1 CSDE1 CSE1L CSK CSN2 CSN3 CSNK2B CSPG4 CSRP1 CSRP2 CSTF1 CSTF2 CSTF3 CTBP1 CTCFL CTIF CTSA CUBN CUL1 CUL2 CUL3 CUL4A CUL4B CUL5 CUL7 CUL9 CUTA CWC15 CXCL6 CXCL8 CYB5A CYB5B CYCS CYGB DAB2 DAD1 DAG1 DAPK3 DBNL DCAKD DCP1A DCPS DCTD DCTN1 DCTN2 DCTN3 DCTN4 DCTN5 DCUN1D5 DDAH1 DDAH2 DDB1 DDOST DDR2 DDTL DDX1 DDX17 DDX18 DDX20 DDX21 DDX23 DDX24 DDX27 DDX28 DDX3X DDX3Y DDX41 DDX42 DDX46 DDX47 DDX5 DDX50 DDX51 DDX54 DDX55 DDX6 DECR1 DEGS1 DEK DENR DERA DERL1 DFFA DGKA DHCR7 DHRS1 DHRS3 DHRS4 DHRS7 DHX15 DHX16 DHX29 DHX36 DHX38 DHX57 DHX9 DIP2B DIS3 DKC1 DLD DLEC1 DLG1 DMD DMPK DMXL1 DNA2 DNAH9 DNHD1 DNM1L DNM2 DNMBP DNPEP DNPH1 DOCK3 DOCK5 DOCK7 DOHH DOK1 DPM1 DPM3 DPP3 DPP4 DPP7 DPP9 DPY30 DPYD DRC10 DRC5 DRG1 DRG2 DRP2 DTD1 DUOX2 DUS3L DUT DVL2 DYM DYSF E2F8 EBNA1BP2 ECE1 ECH1 ECI1 ECI2 ECM1 ECPAS ECT2L EDC4 EDEM3 EDF1 EDIL3 EEA1 EEF1A1 EEF1B2 EEF1D EEF1G EEF2 EFEMP1 EFHD1 EFHD2 EFR3A EGLN1 EGR4 EHD1 EHD2 EHD3 EHD4 EIF1B EIF2A EIF2D EIF3A EIF3B EIF3C EIF3D EIF3E EIF3F EIF3G EIF3H EIF3I EIF3J EIF3K EIF3L EIF3M ELAVL1 ELMO1 ELMO2 ELOB ELOC ELP1 EMC1 EMC2 EMC3 EMC4 EMC7 EMC8 EMD ENAH ENPP1 ENSA ENY2 EOGT EP400 EPDR1 EPG5 EPHA2 EPHA6 EPHB2 EPN1 EPPK1 EPS15 EPS8 ERAP1 ERBB4 ERC2 ERCC3 ERCC6 ERH ERO1A ERP29 ERP44 ESCO2 ESPL1 ESYT1 ESYT2 ETFA ETFB ETHE1 EVI5 EWSR1 EXD2 EXOC1 EXOC2 EXOC3 EXOC4 EXOC5 EXOC7 EXOC8 EXPH5 EXT2 EXTL3 FABP5 FADD FADS3 FAF1 FAF2 FAHD1 FAM3C FANCG FARP1 FARP2 FAS FASTKD4 FAT2 FBN1 FBN2 FCHO2 FDPS FEN1 FERMT3 FGD4 FGD5 FGD6 FGF2 FHAD1 FHL1 FHL2 FHL3 FHOD1 FIS1 FITM2 FKBP2 FKBP3 FKBP4 FKBP7 FKBP8 FKBP9 FLI1 FLII FLNA FLNB FLNC FLOT1 FLOT2 FMO3 FMR1 FN1 FNTA FNTB FOCAD FRAS1 FREM2 FRMD6 FRYL FSCN1 FSIP2 FSTL1 FTO FUBP1 FUBP3 FUS FUT8 FXR1 FXR2 FYB1 FYCO1 FYN FYTTD1 G3BP1 G3BP2 G6PD GAA GAK GALE GALK1 GALNS GANAB GAR1 GAS6 GATD1 GATD3 GBF1 GBP1 GBP6 GCC2 GCN1 GDE1 GET4 GFAP GFPT1 GFPT2 GGA1 GGCT GGH GGT5 GGT7 GHITM GID8 GIGYF2 GIPC1 GIT1 GIT2 GLCE GLIPR2 GLOD4 GLRX3 GLRX5 GLTP GLYR1 GMDS GMFB GMPPA GMPPB GMPR2 GNA11 GNA13 GNAI1 GNAI2 GNAI3 GNAQ GNAS GNE GNL1 GNL3 GNPAT GNPNAT1 GNPTAB GNPTG GNS GOLM1 GOLM2 GOLT1B GON4L GOPC GORAB GOSR1 GOSR2 GPAA1 GPD2 GPRC5A GPSM1 GPX1 GPX4 GPX7 GPX8 GRB2 GREM1 GRHPR GRIA1 GRID1 GRIK1 GRN GRSF1 GSAP GSDME GSK3A GSK3B GSTK1 GSTM1 GSTM2 GSTM3 GSTO1 GSTP1 GSX1 GTF2I GTPBP4 GULP1 GYS1 H1-0 H2AC25 H2AZ2 HACD3 HACL2 HADHA HADHB HAGH HAP1 HAT1 HBB HBS1L HBZ HCCS HCFC1 HDAC1 HDAC2 HDDC2 HDGF HEBP1 HEBP2 HEG1 HERC1 HERC4 HEXA HEXB HGS HIBCH HINT1 HINT2 HIP1 HJURP HK1 HK2 HKDC1 HM13 HMCN1 HMCN2 HMGA1 HMGA2 HMGB1 HMGB2 HMGB3 HMGCL HMGN1 HMGN2 HMGN3 HMOX1 HMOX2 HNRNPC HNRNPD HNRNPF HNRNPK HNRNPL HNRNPM HNRNPR HNRNPU HOOK2 HOOK3 HPCA HPRT1 HSBP1 HSD17B10 HSDL2 HSPA5 HSPA8 HSPA9 HSPB1 HSPB6 HSPB7 HSPB8 HTR5A HTRA1 HTT HUWE1 HYI HYOU1 IAH1 IBTK ICAM1 IDE IDH3A IDH3B IDH3G IDI1 IDUA IFIT5 IFT27 IGBP1 IGF1R IGF2R IGFBP3 IGFBP4 IGSF3 IKBIP IKBKB IKBKG IKZF1 IL16 IL1A IL1B IL6 ILF2 ILF3 ILK ILKAP IMMT IMPA1 INF2 INO80 INPPL1 IPO11 IPO4 IPO5 IPO7 IPO8 IPO9 IQUB IRF3 IRGQ ISOC1 ISOC2 IST1 ISYNA1 ITCH ITGAL ITIH2 ITIH3 ITIH6 ITM2B ITM2C ITPA ITPR1 ITPR2 ITPR3 ITPRID2 ITSN2 IVD IWS1 JAM3 JCAD JMY JPT1 KALRN KANK2 KANK3 KAT2A KAT6A KCMF1 KCNC3 KCNH6 KDELR3 KDM1A KDM1B KDM5C KDM6A KDSR KHSRP KIF14 KIF17 KIF1A KIF1C KIF23 KIF24 KIF2A KIF3A KIF4A KIF5A KIF5B KIF5C KIFAP3 KIFBP KIFC1 KIFC3 KIT KLC1 KLC2 KMT2C KNL1 KPNB1 KRR1 KRT7 KRT85 KSR2 KTN1 KYAT3 LACTB LAMA2 LAMA3 LAMA4 LAMA5 LAMB1 LAMB2 LAMC1 LAMP1 LAMP2 LARP1 LARP6 LARP7 LAS1L LASP1 LBR LDHA LDHAL6A LDHB LEMD2 LEMD3 LETM1 LGMN LIAS LIMA1 LIMS1 LIMS2 LIN7A LIN7C LMAN1 LMAN2 LMBRD1 LMCD1 LMF2 LMNA LMNB1 LMNB2 LMO7 LMOD1 LMTK3 LOXL2 LOXL3 LOXL4 LPP LPXN LRBA LRIF1 LRP1 LRP10 LRP1B LRRC7 LRRD1 LSG1 LSM1 LSM12 LSM2 LSM3 LSM4 LSM6 LSM7 LTBP1 LTN1 LUM LUZP1 LXN LYAR LZIC MACF1 MADD MAGI2 MAGOHB MAGT1 MANF MAP1A MAP1B MAP1S MAP3K20 MAP4 MAP6 MAPK8IP3 MARCO MAST1 MAST4 MAT2B MATR3 MAVS MBNL1 MBOAT7 MCAM MCAT MCCC2 MCF2L MCFD2 MCM3 MCM4 MCM5 MCM6 MCM7 MCRS1 MCTS1 MCU MECP2 MECR MEMO1 MESD MEST MFAP1 MFF MFGE8 MFN1 MFN2 MGA MGARP MGAT1 MGAT2 MGLL MGST1 MGST3 MIA3 MIB1 MIB2 MICOS13 MIEN1 MIF MINK1 MIPEP MKRN2 MLEC MMGT1 MMP1 MMP14 MMP2 MMP9 MMRN1 MMRN2 MMS19 MOB1A MOB2 MOB4 MOGS MON2 MORC2 MORC4 MOV10 MOXD1 MPC2 MPDZ MPHOSPH9 MPI MPRIP MPV17 MPZL1 MRC2 MRE11 MRI1 MRTO4 MSH2 MSRB3 MT-CO2 MT-CYB MT1E MTA1 MTA2 MTAP MTCH1 MTCH2 MTCL3 MTDH MTMR6 MTMR9 MTOR MTPN MTUS2 MTX1 MTX2 MUC16 MUC19 MVP MXRA5 MXRA7 MXRA8 MYADM MYC MYCBP MYD88 MYG1 MYH10 MYH11 MYH13 MYH14 MYH15 MYH4 MYH7B MYH9 MYL6 MYL6B MYL9 MYLK MYO10 MYO1A MYO1B MYO1C MYO1D MYO1E MYO1H MYO5A MYO5B MYO6 MYO7B MYO9A MYO9B MYOF MYOM2 MYPN MYSM1 NAA10 NAA15 NAA25 NAA38 NAA50 NACA NAGK NAGS NALCN NAMPT NASP NAT10 NAV1 NBAS NBN NCAM1 NCBP1 NCBP2 NCDN NCEH1 NCK1 NCKAP1 NCLN NCOR1 NDE1 NDRG1 NDRG3 NECTIN2 NEDD4 NEDD8 NEFM NEK10 NEK6 NEK7 NEK9 NEMF NENF NEXN NF1 NFKB1 NFKB2 NFU1 NFXL1 NHP2 NHSL1 NIN NINJ2 NINL NIP7 NIPBL NIT1 NIT2 NLRP6 NMD3 NME1 NME2 NMT1 NMT2 NNMT NOA1 NOB1 NOC2L NOC3L NOC4L NOD1 NOL10 NOL11 NOL6 NOLC1 NOMO1 NONO NOP16 NOP2 NOP56 NOP58 NOS1 NPAT NPC1 NPC2 NPHP4 NPLOC4 NPM1 NPR2 NPTN NQO1 NR0B1 NRAP NRBP1 NRDC NRIP1 NRM NSDHL NSF NSMF NSUN2 NT5C NTM NTPCR NUB1 NUBP1 NUBP2 NUCB1 NUCB2 NUDC NUDT21 NUDT5 NUDT9 NUFIP2 NUMA1 NUMB NUMBL NUP37 NUP50 NUP54 NUP62 NUP85 NUP88 NUP93 NUP98 NUTF2 NXN OAT OBSCN OBSL1 OCRL ODR4 OGA OGFR OGT OLA1 OPA1 OPLAH OPTN OS9 OSBP OSMR OSTC OSTF1 OTOF OTUB1 OVCA2 OVCH1 OXA1L OXR1 OXSR1 P3H1 P3H2 P3H3 P3H4 P4HA1 P4HA2 P4HB P4HTM PA2G4 PAAF1 PABPC1 PABPC4 PABPN1 PACS1 PAFAH1B1 PAIP1 PAK1 PAK2 PALLD PALM2AKAP2 PALMD PAM16 PANK4 PARK7 PARN PARP1 PARP4 PARVA PATJ PAWR PCBP1 PCBP2 PCCA PCCB PCDH7 PCID2 PCNA PCNP PCNT PDCD11 PDCD4 PDCD5 PDCD6 PDCL3 PDE12 PDE5A PDE7A PDIA3 PDIA4 PDIA5 PDIA6 PDK1 PDP1 PDPK1 PDS5A PDS5B PDXK PDZD2 PDZD8 PEA15 PEBP1 PEF1 PEG3 PELO PELP1 PEPD PEX14 PEX19 PFDN1 PFDN2 PFDN4 PFDN5 PFDN6 PGAM1 PGAM5 PGBD3 PGK1 PGM1 PGM2 PGM3 PGP PGS1 PHB1 PHB2 PHC3 PHEX PHF5A PHGDH PHPT1 PI4KA PIGK PIGS PIGT PIMREG PIN1 PKD1 PKD2 PKN1 PKN2 PKN3 PLAT PLAUR PLCB2 PLCB3 PLCD1 PLCG1 PLCG2 PLD3 PLD4 PLEC PLIN1 PLIN2 PLIN3 PLIN4 PLOD1 PLOD2 PLOD3 PLP2 PLPBP PLRG1 PLS3 PML PMM1 PMM2 PMPCB PMVK PNKP PNMA2 PNO1 PNPO POC5 PODXL POGK POGLUT2 POLR1C POLR2A POLR2B POLR3A POLR3F PON1 PON2 POP1 POSTN POTEE PPCS PPIA PPIB PPIC PPID PPIF PPIH PPIL1 PPIL3 PPIP5K1 PPIP5K2 PPM1A PPM1F PPM1G PPM1K PPME1 PPP1CA PPP1CB PPP1R12A PPP1R3A PPP2R1A PPP4C PPP4R1 PPP4R2 PPP5C PPP6R3 PPT1 PRAF2 PRDX1 PRDX2 PRDX3 PRDX4 PRDX5 PRDX6 PREB PREP PRG4 PRKDC PRKRA PRMT1 PROCR PRPF19 PRPF31 PRPS1 PRPS2 PRRC1 PSD3 PSMD1 PSMD2 PSMD3 PSMD4 PSMD5 PSMD6 PSMD8 PSMD9 PSME1 PSME2 PSME3 PSME4 PSMF1 PSPC1 PTBP1 PTCD3 PTGES PTGES2 PTGFRN PTGIS PTGR1 PTH2 PTK2 PTK2B PTK7 PTMA PTMS PTPA PTPRT PTTG1 PTX3 PUDP PUF60 PURA PURB PUS7 PVR PWP1 PWP2 PXDN PYCR2 PYGB PYGL PYM1 PZP QDPR QKI QPCTL QSOX1 QSOX2 RAB10 RAB12 RAB13 RAB14 RAB18 RAB1A RAB1B RAB21 RAB23 RAB2A RAB2B RAB31 RAB32 RAB34 RAB35 RAB3A RAB3B RAB4A RAB5A RAB5B RAB5C RAB6A RAB7A RAB8A RAB8B RABL6 RAC1 RAC2 RAD50 RAI14 RALA RALB RALY RAN RAP1A RAP1B RAP1GDS1 RAP2A RAP2B RAP2C RAPH1 RASA1 RASA2 RASGRP3 RBBP4 RBBP7 RBL1 RBM12 RBM14 RBM15 RBM19 RBM25 RBM26 RBM28 RBM3 RBM34 RBM39 RBM4B RBM8A RBMS1 RBMX RBP2 RBPMS RBX1 RCC1 RCC2 RCN1 RCN2 RCN3 RDH10 RDH11 RDH14 RECK REEP5 RENBP RER1 REXO1 RFC1 RFC4 RFT1 RFTN1 RFTN2 RGS11 RHEB RHOA RHOG RIC8A RIDA RIGI RIN1 RINT1 RIPK1 RIPK2 RMDN3 RNF31 RNPS1 RO60 ROCK1 ROCK2 RORC RP1 RP2 RPAP3 RPE RPF1 RPF2 RPL14 RPN1 RPN2 RPP30 RRAGA RRAGC RRAS RRAS2 RRBP1 RRM1 RRP12 RRS1 RSBN1 RSF1 RSU1 RTCA RTCB RTL9 RTN4 RUFY1 RWDD1 RYR2 RYR3 S100A6 SACM1L SACS SAE1 SAFB SAFB2 SAMD8 SAMM50 SAP18 SAR1A SAR1B SARNP SART3 SASH1 SBDS SBF1 SBNO1 SBSN SCAF8 SCFD1 SCFD2 SCG2 SCN2A SCN3A SCN8A SCO1 SCO2 SCOC SCP2 SCPEP1 SCRIB SCRN1 SCRN2 SCYL1 SCYL2 SDF2 SEC13 SEC62 SEC63 SELENOM SELENOO SELENOT SERPINB2 SERPINE1 SET SETD2 SETD3 SETD7 SETX SF3A1 SF3A2 SF3A3 SF3B1 SF3B2 SF3B3 SF3B4 SF3B5 SFPQ SFTPD SFXN1 SFXN3 SGPL1 SGTA SGTB SH2B1 SHC1 SHOC2 SIAE SIDT2 SIL1 SIRPA SKIC2 SKIC3 SKIC8 SKP1 SLC14A1 SLC30A5 SLC30A6 SLC30A7 SLC33A1 SLC34A3 SLC44A1 SLC44A2 SLC61A1 SLC66A3 SLFN5 SLIRP SLK SLTM SMAD2 SMAP1 SMAP2 SMC1A SMC2 SMC3 SMC4 SMG1 SMNDC1 SMPD1 SMTN SMU1 SNAP91 SND1 SNF8 SNRPD1 SNRPD2 SNRPD3 SNTB1 SNTB2 SNX1 SNX12 SNX13 SNX17 SNX18 SNX2 SNX27 SNX3 SNX4 SNX6 SNX8 SNX9 SON SORBS3 SP100 SPAG1 SPAG9 SPART SPCS2 SPCS3 SPECC1 SPECC1L SPEG SPEN SPG7 SPNS1 SPRY4 SPTA1 SPTBN1 SRA1 SRBD1 SRCAP SRGN SRP14 SRP19 SRP54 SRP68 SRP72 SRPK1 SRPK2 SRPRA SRPRB SRR SRRM1 SRRM2 SRRT SRSF1 SRSF2 SRSF3 SRSF4 SRSF5 SRSF6 SRSF7 SRSF9 SSBP1 SSRP1 STAG2 STAM STAM2 STAT1 STAT2 STAT3 STAT6 STAU1 STBD1 STIL STIM1 STIP1 STK10 STK24 STK26 STK3 STK38 STK39 STMN1 STOM STRAP STRN STRN3 STT3A STT3B STUB1 STX12 STX18 STX4 STX5 STX7 STX8 SUCO SUGT1 SULT1A1 SULT2B1 SUMF1 SUMF2 SUMO1 SUMO2 SUN1 SUN2 SUPT5H SUPT6H SURF1 SURF4 SVEP1 SVIL SYAP1 SYCP1 SYCP2 SYDE2 SYK SYMPK SYNC SYNE1 SYNE2 SYNJ2 SYNPO SYPL1 SYVN1 TAF15 TAF7L TANC2 TANGO6 TAOK1 TAOK3 TAP1 TAP2 TAPBP TBCA TBCB TBCD TBCE TBCEL TBCK TBK1 TBL2 TBL3 TBX4 TCEA1 TCHH TDRD1 TDRD6 TDRD9 TECR TELO2 TES TET1 TEX10 TF TFAM TFG TFPI TFPI2 TFRC TGFB2 TGM2 TGM3 THBS2 THOC2 THOP1 THRB THY1 THYN1 TIA1 TIAL1 TIGAR TIGD7 TIMM13 TIMM44 TIMM50 TIMM9 TIMP1 TIMP3 TIPRL TJP2 TKT TLN1 TLN2 TMA7 TMBIM1 TMCO1 TMED1 TMED2 TMED3 TMED4 TMED5 TMED7 TMED9 TMEM9 TMF1 TMOD1 TMOD2 TMOD3 TMTC3 TMX1 TMX2 TMX3 TMX4 TNPO1 TNPO2 TNPO3 TNS2 TNS3 TOM1 TOMM22 TOMM34 TOMM40 TOMM6 TOMM7 TOP1 TOP2A TOP2B TOR1A TOR1B TOR3A TOR4A TP53 TPBG TPD52L2 TPM1 TPM2 TPM3 TPM4 TPMT TPP1 TPP2 TPR TPRG1L TPST1 TPT1 TRA2A TRA2B TRADD TRAM1 TRAM2 TRAP1 TRDN TRIM21 TRIM28 TRIM5 TRIM6 TRIO TRIOBP TRIP10 TRIP12 TRIP4 TRIP6 TRMT1 TRNT1 TRPM4 TRPS1 TRPV2 TRRAP TSC2 TSFM TSHZ3 TSN TSNAX TSR1 TTC1 TTC27 TTC38 TTC9C TTLL8 TTYH3 TUFM TUSC3 TUT4 TWF1 TWF2 TXLNA TXNIP TXNL1 TXNRD1 TYRO3 TYRP1 U2AF1 U2AF2 U2SURP UACA UAP1 UBA1 UBA3 UBA5 UBA6 UBE2H UBE2I UBE2K UBE2M UBE2N UBE2O UBE2Z UBE3A UBE3C UBE4A UBE4B UBFD1 UBL5 UBR1 UBR4 UBTF UBXN1 UBXN4 UBXN6 UCHL1 UCHL3 UCHL5 UFC1 UFD1 UFL1 UFM1 UFSP2 UGDH UMPS UPF1 UPF2 UQCC2 UQCRB UQCRC1 UQCRC2 UQCRH UQCRQ USE1 USH2A USO1 USP9X USP9Y UTP11 UTY UXS1 VAC14 VAMP2 VAMP3 VAMP5 VAMP7 VAPA VAPB VASP VAT1 VAT1L VAV3 VBP1 VDAC1 VDAC2 VDAC3 VIPAS39 VMP1 VPS11 VPS16 VPS18 VPS25 VPS26C VPS28 VPS29 VPS35 VPS36 VPS39 VPS41 VPS45 VPS4A VPS4B VPS53 VPS8 VTA1 VTI1B VWDE WAPL WASF2 WASHC1 WASL WBP11 WBP2 WDFY1 WDFY3 WDR1 WDR11 WDR12 WDR18 WDR19 WDR26 WDR36 WDR41 WDR43 WDR44 WDR70 WDR77 WDR82 WDR90 WFS1 WLS WNK1 WNT2B WRN WWC1 WWP2 XDH XIAP XIRP2 XPO1 XPO4 XPO5 XPO6 XPO7 XPOT XRCC5 XRCC6 XRN2 YAP1 YBX3 YIF1B YIPF3 YIPF5 YKT6 YLPM1 ZAN ZC3H4 ZDBF2 ZFHX2 ZFHX3 ZFP28 ZFPL1 ZFR ZIM3 ZMPSTE24 ZNFX1 ZNRF3 ZPR1 ZW10 ZYX ZZEF1
